Source: Rummagene, which extracts columns of genes from supplementary tables. Genes are given as human symbols even where the study used another organism, and not in the table's order.

Genes (28): ZNF649, KIF11, TTC13, IDE, IGF2BP2, HNF4A, SLC44A3, CDKAL1, SLC6A20, SLC30A8, KCNJ11, ZNF615, TCF7L2, CAPN10, FTO, VPS13A, RFTN1, NLGN2, CDKN2B, CDKN2A, ZNF350, PPARG, RYR2, KIRREL3, KCNQ1, DIPK1B, TSPAN5, HHEX
Column: gb-2008-9-12-r170.nxml--Gene
Caption: validate the robustness of this method, we applied it to another disease, namely type **2**  DER values for T2DM and false positive genes from GWASCAPN10PPARGIGF2BP2CDKAL1SLC30A8CDKN2ACDKN2BHHEXIDEKIF11TCF7L2KCNJ11KCNQ1FTOHNF4ANLGN2TSPAN5RFTN1ZNF649FAM69BVPS13ARYR2SLC44A3ZNF615KIRREL3SLC6A20TTC13ZNF350

Paper: PMC2646274
